Paper: PMC10960415
Source: Rummagene, which extracts columns of genes from supplementary tables. Genes are given as human symbols even where the study used another organism, and not in the table's order.

Column: 12885_2024_12113_MOESM4_ESM.pdf-0-TNMD
Genes (47): ABCC2 ACP3 ADGRA2 ALDH3B1 ALOX5 AP2S1 BAIAP2L1 BAK1 CCL26 CFH CHPF2 COPZ2 DCN DNASE1L1 EHD2 EPHA3 FMO1 FUCA2 GLRX2 GRN HFE INSRR ITGA3 MAP2K3 MARCO MEOX1 MSR1 MYH13 PLAUR PLXND1 PRICKLE3 PRSS22 RAI14 SERPINB1 SH2D2A SLC22A16 SNAI2 ST3GAL1 STAB1 TBXA2R TEAD3 TFPI TMEM176A TMSB10 TNFRSF12A TSPAN9 UBE3C

Column: 12885_2024_12113_MOESM4_ESM.pdf-1-HSPA5
Genes (46): ACTB ATP1B3 BCL3 CA12 CAPN6 CASP8 CNN2 CST7 CTSA DCBLD2 FBLN1 FCGR2B FNDC3B GAL GNA15 H6PD HEXB HYAL2 ICAM3 IL4R LAPTM4A LMAN1 LTBP1 LY75 LZTS1 MOCOS MYDGF NFE2L3 NOTCH3 P4HA2 PDIA5 PRDM1 RAB27A RCN1 REXO2 SBNO2 SEC61A1 SEMA3A SLC25A43 SLC2A3 SOAT1 TEAD2 TNFRSF1A TNFRSF9 TRAM1 WIPI1

Column: 12885_2024_12113_MOESM4_ESM.pdf-2-PUM3
Genes (50): ADAMTS2 ATP8B1 B4GALT1 BDKRB1 CMTM6 COL19A1 DTX2 EDEM2 EFNB1 FCN1 FKBP1A FTL FXYD5 GANAB GNAO1 GZMH HMOX1 HSD3B7 ICAM1 IL11 IL2RB ITPR3 KCNK6 KDELR3 LAMB1 LGALS1 LGMN LMF2 LYZ MAGEB2 MMP11 MMP2 MMP9 MPP4 MYH9 NANS NCF4 NID2 NRP1 PLEK2 PLOD1 PLTP PROCR PYGL SIRPG SLC25A24 SUSD2 TFAP2C TMED2 TSPO

Column: 12885_2024_12113_MOESM4_ESM.pdf-3-CD40
Genes (49): ACOD1 AMMECR1 AQP9 ASB9 CAV1 CAV2 CD276 CD33 CEACAM4 CLEC11A CPQ CTSZ EHD4 ELF4 FAH FCGRT GLA KCNN4 KCTD9 KDELR1 KLF5 MAN2B1 MXRA5 MYL12A NKG7 NTSR1 NUCB1 PDGFRL PLP2 POLR1F R3HDML RELB RETN SFRP1 SH2D4A SLA2 SLC17A9 SLC1A5 SLC35A2 SMS SRPX SRPX2 SYDE1 TFPI2 TIMP1 TLR8 TNFRSF10A TPD52L2 TRADD

Column: 12885_2024_12113_MOESM4_ESM.pdf-4-SMOC2
Genes (50): ACTR3 ACVR1 C7 CAPZA1 CCL20 CD2 CDX1 CTSD CYTIP DAP DOK1 ECE1 ERRFI1 ESYT2 EVA1A FHL2 FN1 GGCX GZMK HDLBP ICMT IGFBP5 IL1R1 IL1R2 ITGA4 KYNU LAMA4 LGALS8 LOX LOXL3 MFAP2 MLPH MMP8 MOB1A NCF2 NID1 NRBP1 OLFML3 P3H1 PDGFRB PRG4 RARS1 RPN2 SDC1 SSR3 ST8SIA4 STEAP3 UAP1 VAMP8 WIPF1

Column: 12885_2024_12113_MOESM4_ESM.pdf-5-SPP1
Genes (49): ALG2 BFSP1 BICC1 CALD1 CCR2 CCR7 CD70 CD93 CHPF COL10A1 CSTA DUSP4 EFNB2 EREG F13A1 FKBP9 GALNT12 GLT8D2 LTBP2 MFSD1 MMP19 NPC2 P4HA1 PAEP PIGT PLAU PLBD1 PMEPA1 PRDX4 PTPA RAB38 RUNX2 S1PR4 SCPEP1 SERPINA7 SLC46A2 SNAI1 SRGN TGFB3 TGFBI TMEM214 TNFAIP6 TNFRSF10B TNFSF11 TREM1 TSHZ3 TWIST1 VASP XPNPEP2

Column: 12885_2024_12113_MOESM4_ESM.pdf-6-SLC10A3
Genes (47): A4GALT ADGRE2 ALOX5AP ANO1 APOBEC3F ARPC1B ATP8B3 C1QTNF6 CALU CD68 CHSY1 CLEC10A CLN6 COL5A1 COLGALT1 CRACR2A EPS8L1 FGFRL1 GDF15 GIMAP6 GNG11 IL13RA1 ISLR LIF LILRB2 LOXL1 LOXL2 LSP1 LYVE1 MATN3 MGAT1 MYO1B NECTIN2 OPN1SW PLVAP POSTN PTPN12 PXDN RAC2 RNASE1 SAT1 SDF2L1 SIGLEC9 STEAP4 TESMIN TNNT3 TNS4

Column: 12885_2024_12113_MOESM4_ESM.pdf-7-EDEM1
Genes (50): ADAMTS7 BZW2 CALHM2 CASP6 CD63 CD72 CEMIP2 CILP CKAP4 COL4A2 CTSL CYP1B1 EMILIN1 FGF5 FHOD1 FKBP11 GALNT5 GLCE GPAT3 IL10 IL2RA ITGA11 KDELR2 LAMC1 LCP1 LDHA LRRC32 MDFIC MYO1G MYOF NAAA NIBAN1 NIBAN2 OSTF1 P2RX4 PI15 POGLUT2 POU2F3 PTPN22 RAB1A SDCBP SIT1 SLC31A1 SLC43A3 STRA6 STT3A TEC TES THBS1 TXN

Column: 12885_2024_12113_MOESM4_ESM.pdf-8-LUM
Genes (44): ACVRL1 ADAMTS17 ARHGEF19 BCL2A1 CDH11 CERS2 CMTM3 COL6A1 COL6A2 CRABP2 CTSK DHH ECM1 EPHA2 ESYT1 EVA1B FCGR2A FCN3 FKBP10 FURIN GALNS GALNT2 GPR84 HSPG2 IGFBP4 IL19 IMPA2 IQGAP1 ITGA10 KERA MCTP2 NLRP12 P3H4 PMAIP1 PMM2 RCN3 S100A8 SECTM1 SH3BGRL3 SLC16A3 SLC39A1 TLNRD1 TNFRSF11A TPM3

Column: 12885_2024_12113_MOESM4_ESM.pdf-9-LEF1
Genes (5): C1RL CD27 FBN2 GLIPR1 SLC39A8

Column: 12885_2024_12113_MOESM4_ESM.pdf-10-ARF1
Genes (48): ABRACL ADAM12 ARHGAP18 CLEC1A CNIH3 COL8A1 DOK2 DOK3 FERMT3 GBGT1 GINS4 GPR174 GZMA IL2RG ITGB1 ITPRIP LATS2 MALL MANF MPZL2 NFKBIZ NXF3 OSBPL10 OSMR P4HA3 PDIA6 PLIN2 PPP1R18 PRSS23 PTGES PTPN7 RALB SERPINH1 SHQ1 SLC20A1 ST14 SUMF1 SURF4 SYTL5 TNFAIP8 TPBG TRIM43 TRIM43B TSLP VEGFC VLDLR YIPF5 ZNF185

Column: 12885_2024_12113_MOESM4_ESM.pdf-11-SEC24D
Genes (49): ABCA10 ABCA6 ABCA9 ADAM8 ADAMTS12 BATF CAST CD1C CD1D CD8A CD96 CERS3 CLIC2 CMTM7 CNTNAP3B DAB2 DKK2 DUSP23 EXT2 FCER1G FRRS1 FZD1 HOXB13 HS3ST3A1 IFNGR2 KCNJ15 LY96 MMP14 NTAN1 PABPC3 PDIA4 PELO PLA2R1 PLBD2 PLOD2 PRAC1 PSTPIP2 RBMS1 RER1 SLAMF8 SLC7A7 STC1 TAGLN2 TDO2 TMEM87B TNFRSF14 UBASH3B VSIG4 ZDHHC5

Column: 12885_2024_12113_MOESM4_ESM.pdf-12-C1QC
Genes (50): ADPGK AIM2 ANTXR2 ARPC2 ASGR2 C1R CD3G CLDN14 COL6A3 CTSS CXCR5 CYGB DENND2D DIRAS3 EOGT FBLIM1 FSTL1 G6PD HK3 IL24 ITGA5 ITGB2 JAML LAPTM5 LMNA LY6E MED8 MGAT4B MPZL3 MXRA8 OLFML2B PLXDC1 PSMC2 PTGIR PYHIN1 RNF149 RUNX1 S100A11 S100A9 SELENON SHC1 SLAMF6 SLC30A7 SLC66A3 SNED1 SPON2 TFB2M TGFBR2 TRAT1 ZYX

Column: 12885_2024_12113_MOESM4_ESM.pdf-13-CTLA4
Genes (49): ANPEP ARF4 BDKRB2 BRI3 C2 CALHM4 CD200R1 CD300C CD3D CDC42EP5 CDCP1 CLEC4D CLMP CNPY4 COL1A2 COXFA4L3 CTHRC1 CTSB DCSTAMP F2RL2 FBN1 FBP1 GPX8 HGSNAT HSP90B1 ICOS IGFBP6 IKBIP LAIR1 MFAP4 MLKL PDIA3 PPIB PPM1M PRRX2 REEP4 RHOH RPN1 SCARA5 SERTAD3 SOAT2 SPRY1 STAT6 STEAP1 TMED3 TMEM92 TPM4 TUBA1C VASN

Column: 12885_2024_12113_MOESM4_ESM.pdf-14-MIR4435-2H
Genes (45): B3GNT5 B3GNT8 BET1L BNC2 C1QA C1QB CALHM5 CATSPER1 CAVIN1 CD151 CD163 CD248 CD28 CD7 CLCF1 CMKLR1 EHBP1L1 EVC2 FAM20C FAM241A FOSL1 FOXL1 FUCA1 GPR171 GXYLT2 HIC1 KCNE3 LRRC25 METRNL MSC OR10AC1 PHETA2 PLK3 POGLUT3 PPP1R3B PRSS36 SLC16A13 SPTY2D1 TCIM THBD TMEM39A TMEM70 TNFRSF10C TNFRSF10D TUBB6

Column: 12885_2024_12113_MOESM4_ESM.pdf-15-RPL7P26
Genes (38): AGMO AIDA CD300E COL4A1 CXCR3 DPYD EDARADD EPHB4 FAM43A FPR3 GCNT1 GJA4 GJB3 IFITM2 LAMA2 LILRA5 MME MMP1 P4HB PARVB PCDH18 POTEE POTEF POTEG PTPN1 RAB42 RFX8 S100A4 S100A5 SACK1G SBK2 SLC52A2 TCEAL9 TCN2 TMED9 TNFRSF18 TNFRSF4 TRPV2

Column: 12885_2024_12113_MOESM4_ESM.pdf-16-POTEI
Genes (40): APCDD1L C5AR1 CASP4 CD247 CD3E CFD CFI CHSY3 COL15A1 COL5A2 CR1 DPP4 FAM114A1 FCGR3A FKBP1C GLMP GSTK1 GTF2E2 ITGBL1 ITPRIPL2 KANK2 LAYN LILRB3 MYO1C NAGA OSTC PAPSS2 PDLIM7 PIM3 SERPINA1 SIGLEC15 SLC2A10 SND1 SVIL TGM2 TMEM239 TMEM244 TMEM26 TOR4A TPM2

Column: 12885_2024_12113_MOESM5_ESM.pdf-0-Gene
Genes (34): COL10A1 COL11A2 COL12A1 COL13A1 COL14A1 COL15A1 COL18A1 COL1A1 COL1A2 COL22A1 COL3A1 COL4A1 COL4A2 COL5A1 COL5A2 COL5A3 COL6A1 COL6A2 COL6A3 COL8A1 COL8A2 MMP1 MMP10 MMP11 MMP12 MMP13 MMP14 MMP19 MMP2 MMP25 MMP3 MMP7 MMP8 MMP9
